Paper: PMC10281754
Source: Rummagene, which extracts columns of genes from supplementary tables. Genes are given as human symbols even where the study used another organism, and not in the table's order.

Column: supplementary_tables_s9-s15_ddac251.xlsx-Table_S13-Supplementary_Table_S13_The_pre-designed_IDT_Taqman_assays_used_to_quantify_gene_expression
Caption: JUN (E < 1.2 × 10−7) within fetal chondrocytes (Fig. 5D, Supplementary Material, Tables S6–**S9**)  Click here for additional data file
Genes (8): ALDH1A2, COLGALT2, GDF5, GNL3, PLEC, RUNX2, SPCS1, SUPT3H

Column: supplementary_tables_s9-s15_ddac251.xlsx-Table_S14-Unnamed_7
Caption: JUN (E < 1.2 × 10−7) within fetal chondrocytes (Fig. 5D, Supplementary Material, Tables S6–**S9**)  Click here for additional data file
Genes (8): ALDH1A2, COLGALT2, GDF5, GNL3, PLEC, RWDD2B, SPCS1, SUPT3H

Column: ddac251.pdf-1-Gene
Genes (9): ALDH1A2, COLGALT2, GDF5, GNL3, PLEC, RUNX2, RWDD2B, SPCS1, SUPT3H
